Paper: PMC7212295 (part 4 of 11)
Source: Rummagene, which extracts columns of genes from supplementary tables. Genes are given as human symbols even where the study used another organism, and not in the table's order.

Column: 9426204.f12.xlsx-A_Biological_Process-Unnamed_17
Caption: Supplementary Table 3: sequences of primers used for RT-qPCR  Click here for additional data file
Genes (390): TP63, EEF1A1, ADAM17, SH3GL2, UBA2, TRPM7, EFEMP1, GNL3L, BCLAF1, GEN1, MAPK14, KIAA0586, RYK, EIF2AK2, BBS10, MAPK1, SLIT3, SLC8A1, STS, DARS1, EGFR, USP49, MT1A, SCUBE3, HECW1, CCN1, KPNA4, TRIM32, MFF, RAB10, SNRPD1, TPR, MYEF2, CD58, GFRA1, FOXP1, MKKS, GCNT2, WDHD1, MYO18A, CNTN1, TUBB, HIF1AN, RASA4, NAIP, SLMAP, ROR1, SRGAP2, TNPO3, NUP43, NUP37, CCR7, GRB10, CDH19, MUSK, ZNF281, PHLDB2, CNTN4, GPBP1, MAPK13, TGFB2, SRGAP3, RABGEF1, CLCN5, TRIM11, NR1D2, CASP10, ZIC1, KNTC1, TAX1BP1, F2R, RND3, BNIP3L, BICD2, NUDT4, MDM4, ESCO1, EIF4EBP2, DEPTOR, SEMA6A, TRPC4, TRIM27, FER, FAM110C, UBE2N, DSTYK, CD44, PAIP2, AIDA, GPC6, EPHA6, POLR2D, SP1, SIN3B, CIMAP3, RCHY1, SCAI, TNR, GCLM, MAPK9, TET3, MRPL13, UQCC2, MED20, CEP43, FARSB, CXCL10, ALDH7A1, ULK1, ACOX1, SPRY3, FLVCR1, IRAK3, CAPN7, AKT3, NCLN, SOX6, TRIM5, PGK1, ACP6, IVNS1ABP, CHSY3, F5, BAMBI, PDGFC, CNEP1R1, PRPF40A, CTH, TICAM2, BMPER, FGF10, SYT9, PLXNA3, PKHD1, TNKS2, ZNF304, ARHGEF5, MADCAM1, SFRP2, NLN, PSMC4, PLA2G2D, CHEK1, GAB1, GM2A, LMAN1, TBL1XR1, HLA-DQB1, THBS2, TLR3, ROS1, NAMPT, FUT9, PRKD1, ACVR1, CD96, ANXA7, CYSLTR2, PLAGL1, DPYSL3, UBD, MFN2, PDZD11, EIF4E, RBM22, KCNMB2, RAE1, SRSF3, NRAS, NFIB, SPOCK3, LLGL1, BRD7, TBC1D5, NABP1, PPP4R2, FLRT3, S1PR1, TMED2, ASF1A, ARID5B, MCM4, CACYBP, HMGCS2, TFDP1, SPRTN, TEK, CLSTN1, TIRAP, RCL1, TBK1, BMPR1A, RFFL, RHCG, DACT1, IPCEF1, FGF2, DAND5, OAZ1, NCBP2, RPL28, CD46, CRYZ, HAS2, ITGA6, ZC3H11A, MAPK10, DSG1, CPNE3, EPHB3, PSMD1, CALD1, UBE2V2, ATP2B2, FGF13, TTPA, CALM3, SHANK2, RAD21, CERS4, RNF152, EPHB4, CAPN2, SPRY1, IMPACT, PPIA, TNPO1, PRKACB, IGF2BP2, MRPL3, SLITRK1, CACNG8, TIMM17A, WSB1, CNKSR2, DHX33, LGR5, RAPGEF2, RAB40A, PMPCB, MYD88, NDP, PPP1R12B, RRAGD, TNRC6A, JUNB, NUP35, CAMKK2, CLCN4, UGGT1, NPHP3, HSP90B1, RHOT1, MYC, BMP4, MBNL2, TLR6, YY1, PKD2, TNFSF4, GJC1, RIPK1, RPS24, S1PR2, RPS6KA5, PPARGC1A, RBBP8, PKNOX1, OSBPL8, GRM1, NHLRC3, FPR3, CYP26B1, HAUS3, CRHBP, GLIPR2, PDK3, ENPP1, ATP2B1, LTF, RRP8, ZMYM4, ORC6, POLR2F, ABCC9, SNAI1, POC1B, DHX36, ACTN1, IL23A, FOXB1, UBASH3B, MAP3K5, B2M, HNRNPA0, TRIM22, PSEN1, MRPL42, SPOP, INSR, AFF4, MAP3K7, GART, DROSHA, WBP11, BTRC, IMPG2, DNA2, SRSF2, PLN, SRRM4, SNX6, VTI1B, ANG, PTPN14, KLF10, MTMR7, ITGAV, LIN52, GJA1, ATP8B3, MAP3K2, BIRC2, TRIM38, CCPG1, SRSF12, FBN1, TRIM44, BIRC3, TSC1, PCDH7, ZNF84, CMKLR1, PFN2, APPL1, SOS1, LRP6, NCOA1, NF1, CAV2, CHERP, STAMBP, FRZB, CD177, SNX2, PPM1D, CECR2, ZDHHC15, FGF9, ERBB3, ATP6V1C1, SIPA1L1, NOSIP, CYP1B1, BCL2L11, WDFY2, RPL35A, SLC38A9, EPPIN, CD36, SYNCRIP, SLITRK6, SNX25, PTPRG, MRPL2, MEF2A, TMX3, CYSLTR1, CD200, NR2C2, ARSB, FBXO3, RGS2, MYH10, EPHB1, MAP2K6, SLC22A9, SARNP, LSM11, ETV1, ZFP36L2, NSF, CBR4, PAQR7, ATP11B, BCL2, GABRR2, DUSP3, RAB4A, TRPM6

Column: 9426204.f12.xlsx-A_Biological_Process-Unnamed_18
Caption: Supplementary Table 3: sequences of primers used for RT-qPCR  Click here for additional data file
Genes (349): COL10A1, MAP3K9, RAE1, TNR, RNF111, CLU, CYP1B1, YBX3, OLR1, BTRC, TGFB2, CD58, CPEB3, SCAF11, SOX6, RHOT1, TRDN, ROS1, SCN2A, ZNF326, MAPK1, UBE2K, NUP62CL, TIMP2, HNRNPA1, DHX36, PHIP, LRCH1, EDNRA, ALPK3, ANO6, GNG2, GM2A, SARNP, NUP35, RPS6KA3, KLF11, CCN2, USP44, STX2, MYC, CD36, FGF2, NCBP2, ZNF605, CCDC50, PRKACB, ATOH8, VTA1, RAB37, FZD5, CLCN4, PABPC1, DCC, RBBP8, EPG5, TGFBR2, TAB3, FOXL1, ENTPD5, FGG, OPTN, OPHN1, P2RY1, PLA2G4D, ULK1, ASB5, MADCAM1, CRPPA, PRSS21, SERPINB9, PKD2, ATP2C1, IGF2BP2, HSP90B1, LMAN1, VCL, ANGPT1, IL1RAPL1, PIKFYVE, KCTD11, TRIM22, NSF, PMPCB, CRIPTO, CA13, TAF1A, TRAF6, SPRY3, TFDP2, LGR4, RAB5A, PSMC4, HPRT1, KLK3, GAB1, SPRY1, MYH10, TOX3, MRPL3, TNFSF4, MRPL2, FDX1, RUNX1, SLCO1B3, MAP2K6, CEP43, UBASH3B, AGO3, SMCR8, ZFP36, DNER, PPP1R12B, INPP5E, ARHGEF5, FRZB, RAB30, MRPL42, PAX6, POLR3K, SIX4, SERP1, ACVR1, ACTN1, ERMN, NMUR2, NME1, PCYT1B, INHBA, GNAI1, MUSK, SPCS2, DNAJC19, NRCAM, YWHAG, RIPK1, CCR7, HNMT, PPIA, AIFM1, THOC2, MAGOHB, CCN4, RHOH, TEK, ZFP30, ZKSCAN4, SCUBE1, TMX3, MON2, TRPC1, POLR2D, DACT1, ITGA6, KAT6B, ENPP1, BIRC3, MAP3K2, SLC25A12, SRGAP2, ARHGEF6, CAMK2G, CAPN7, RFFL, RREB1, SIRT5, BIRC5, ANKRD6, ARFGEF1, STRN, IRF6, DEPTOR, TFDP1, GTF2F2, SLC30A8, GRIN2A, RPS24, CRHBP, MGAT5, FLVCR1, FAS, SOX5, ACO1, CHEK1, SUGT1, JUNB, MCM6, CNR1, CYSLTR2, ANKRD10, RRAGD, FGF10, YAE1, SCUBE3, MAPK14, FER, MYD88, INPP4A, TMEM106B, DSTYK, AKTIP, EPPIN, CPE, CPEB2, NCOA2, PRP4K, SRSF5, RAB23, RSPO3, BCL2L11, HAS2, CDH11, LINGO2, SRSF2, BBS7, GABPA, PCDHA7, AP1AR, AIDA, PEX3, NPHP3, EDN1, TNFRSF14, UNC13B, ARID5B, CALM3, ITGAV, FNIP2, EIF4EBP2, HOXA5, PRKCI, LRRC4C, BMP4, TBL1XR1, SLC26A7, TMEM14B, EYA1, APC, NEDD4L, NHLRC3, SSU72, PROX1, PAG1, AKT3, MAP3K5, KIF5B, HAVCR2, PRKD1, TMED5, GOLGA8J, RGCC, YME1L1, ROR1, CMKLR1, TBC1D23, EOMES, CLASP2, ACVR2A, SCN7A, TBC1D8B, CAND1, SERF1A, TRIM27, GOLGA8A, TBK1, GJA1, SOSTDC1, HELLS, SPOPL, ZNF284, IL17RD, GATC, POLK, ALDH7A1, ALOX5AP, TNNI1, FBXO11, RABGEF1, BIRC2, PFN2, SSH1, PTPN2, UBE2N, SGK3, NAMPT, BNIP3L, GNAQ, RTN4IP1, QPCT, TNRC6B, ZNF423, TAX1BP1, EPHB1, CD109, CALM1, ESRP1, LURAP1, RNF152, TICAM2, PSMD1, RAB4A, CFL2, LTF, KLF10, NF1, IRAK4, MAP3K7, TNK1, PPM1D, TRIM5, GRID2, ZBTB33, CILK1, DZIP3, LLGL1, SNX6, EPHB3, EPHB4, IRAK3, TNIK, RALGAPB, PA2G4, CDK6, SRSF3, MCM4, PDGFC, NEK7, SNRPE, PCDHB5, RAB22A, TRIM32, LRRTM4, ZNF564, GCNT2, DNM3, NABP1, HMGA2, TP53BP2, PCBP3, SCN3A, F2R, DST, KPNB1, HAUS3, ROR2, GCLM, TP63, TRPM3, BMPER

Column: 9426204.f12.xlsx-A_Biological_Process-Unnamed_19
Caption: Supplementary Table 3: sequences of primers used for RT-qPCR  Click here for additional data file
Genes (339): MRPL42, SLITRK3, ITGAV, SACK1B, ZNF675, SYNCRIP, OPTN, PSMD1, MAP3K1, TOPBP1, CNKSR2, HNRNPA0, GPM6B, UTP14C, CAMKK2, PPARGC1A, S1PR2, AKT3, USP46, TBC1D5, SH3GL2, CCDC50, GPBP1, SLC25A12, IFNG, SPRY1, LRRC4C, GDF11, RUNX1, POU3F3, TPPP, TSC1, YWHAG, AGTPBP1, CNTN4, TRIP12, CD36, MAPK9, VTI1B, PPIA, RAP2B, IFT70A, ARHGEF6, CCN2, NAIP, RGMB, HIPK1, ACAP2, VSTM5, EPHB3, INTS7, MYC, SSR1, NABP1, MAGOHB, UBE2N, HIF1AN, FBXO11, FAP, LGR4, TRPC3, MFN2, HIF1A, SNX6, HECW1, RUNX2, SCAF11, MET, AIFM1, ARHGEF37, SURF4, STPG1, TGFB2, PDZD11, LTF, NF1, DICER1, SRSF3, FRZB, SLC26A9, B2M, SLC39A14, GPC5, FGG, EPHB1, SSU72, PHIP, IRAK3, ULK1, PRKCI, GALNT7, TGFBR2, SEMA4A, SLCO1A2, TLR3, DACT1, MAP3K7, BMPR1A, LLGL1, NDUFAB1, AGO1, GNAQ, NAMPT, TRIM22, RIPK1, MKKS, LARP4, PRDX3, DSTYK, KAT2B, HOXA5, IL23A, CNR1, CRIPTO, CYP1B1, SCN3A, SSPN, MEF2A, CRY1, PRKAR1A, POLR2F, DROSHA, SLMAP, TIRAP, MED13, BCL2, STAMBP, APLNR, ANAPC1, ESCO2, GTF2H5, RGL1, CALM1, DLC1, CD164, ATP2C1, MCU, HLA-DQB1, NPTX1, AKTIP, ALX1, RPS6KA5, PNRC2, CHEK1, HMGA2, INPP4B, SLIT3, GCNT2, DDX17, CD109, SOSTDC1, RNF111, KCNMB1, SOX11, DARS2, RSPO3, PRPF40A, CD44, HAUS2, ERBB3, RABGAP1L, EPHB4, RUNX1T1, RFK, RYK, PTPN13, AASS, ANO3, SAMD4A, KISS1R, AGTR2, MBNL3, RASA4, DLL1, LIMK2, IFT80, SFMBT1, DSG1, TEK, CLASP2, PKHD1, ALPK3, RPS6KA6, PRKACB, ATP6V1C2, CPEB4, MRPL2, ROR2, RPL35A, VCL, RAB3GAP2, SLC26A7, INSR, EIF4E, MUSK, UBE2E2, SLU7, NSMCE2, THAP1, BTRC, UBD, BCL6B, WNK3, RPL37A, TRAF6, EPHX2, POLR2D, FAS, MCMBP, BRMS1L, RNF20, FLRT2, OLR1, WBP11, EXPH5, HMGB1, MAPK1, PAIP2, DNAJB14, MME, MAP3K5, TP63, IER5, CYSLTR1, BDKRB2, ADAM17, NOSIP, SRSF5, ATP2B4, PGK1, TICAM2, RHCG, FGF13, HAS2, THOC2, KPNA4, GNL3L, LIG4, EGFR, TRIM37, P2RY1, SCUBE1, AGO3, NUP35, PBRM1, BIRC3, FKTN, CCSAP, EIF2AK2, SNX4, SRGAP2, CEP43, PPP4R2, ZNF304, PHOX2B, ITGA6, RBFOX1, SPTLC3, ROS1, TET3, CSNK1G3, ITGB8, EIF4EBP2, RFC1, NPHP3, BNIP3, TMEM33, B4GALT6, RNF152, MTMR7, NRCAM, PLA2G4D, SLC38A9, TNPO1, GRIN2B, CCR7, ERCC6, TNPO3, RAB6A, CAPN2, DENR, IGF2BP2, PIAS2, HORMAD1, PMPCB, CAMK2G, NUP43, NRIP1, PLRG1, TAF3, PRKD1, DUSP2, APBB2, ANKRD6, TOX3, SH3GLB1, NEK1, SNX2, SHROOM4, VCAM1, ANKRD10, ZNF84, CPNE3, TFDP2, PRND, PCYT1A, IFNAR1, GRK4, GLIPR2, PLAUR, F2R, FGF10, ARHGAP23, ETF1, PSMC4, BRAP, RBBP8, BIRC5, USP6, DISC1, ENPP1, RAE1, SIX4, AIDA, FOXO1, TRIM32, TRPM6, RAB23, ALDH5A1, ZNF608, KRIT1, SOX5, ATOX1, MCTP2, PAX6, CDH19, ATG3, YME1L1, MICAL2

Column: 9426204.f12.xlsx-A_Biological_Process-Unnamed_20
Caption: Supplementary Table 3: sequences of primers used for RT-qPCR  Click here for additional data file
Genes (302): ST3GAL6, BIRC2, SEPHS1, THBS4, PIK3C3, SLIT3, BIRC5, NEK10, SLC25A12, TRIM32, PNMA1, TBC1D5, PTPRN2, UHMK1, CD58, LIG4, PRP4K, MAP3K5, SORL1, WIPI2, STX7, BMP4, SEMA6A, B2M, SRSF3, RAB38, ARHGAP32, SF3B1, NALCN, RNF213, ROS1, YWHAG, UBL4A, GRB10, SEC62, RAPGEF2, HNRNPK, KCTD6, ANKRD6, POLR2F, SP1, MAP3K9, CDON, CD9, PPARGC1A, MRPL2, INSR, ORC2, FBXO11, UBQLN1, PSMD1, RAB2A, GAB1, BSND, SMAP2, RRAS2, MME, SRSF5, GPM6B, CCR7, DDX17, TLR3, SPTBN2, SNRPD3, GCNT2, SRGAP3, UBE2N, ITGAV, SRSF2, ZNF385D, NOX5, FER, CRIPTO, EDN1, KIF5B, ENPP1, PMPCB, SIK1, ACOX1, CPD, LRRC4C, KAT6A, NF1, KIAA1958, ZBTB33, ZNF608, APBB2, RPL37A, SOCS4, LLGL1, CNTN1, NMUR2, PPP1CB, SRSF10, RAB37, NR1D2, HSP90B1, SCN2A, DACT1, GRID2, RAE1, MCM6, FNIP2, PPBP, CPE, HOXA5, CERS6, CALM1, CCL20, DNA2, BARD1, PRKD1, MAGOHB, TRPC4, FLRT3, PRPF40A, INTS6, ABCG2, CDH18, TGFB2, ANG, ZNF605, ZNF283, KCTD11, USP8, CHN1, TRAF1, PAG1, ACVR1, CBR4, FGF10, PIK3CB, ARRDC4, NRCAM, GRHL2, CNOT6, BIRC3, SIX4, EXPH5, TRDN, GNB4, SAMD4A, BTRC, CPNE3, PHOX2B, NUP43, MAPK9, CRHBP, CPEB3, PDK3, DCLK1, TOPBP1, BCL2, ADAM17, SLC17A2, RNF111, CD36, JUNB, CSNK1G3, TRIM44, PIKFYVE, PAX6, MET, CCNO, RUNX1, POLR2D, IFNG, BDNF, CXADR, ORMDL2, F2, TAF1D, UNC13B, UGT2B4, ESR1, BMPER, ALX1, PBRM1, CHEK1, SCAI, SMARCC1, NEK1, SH3GLB1, RBL1, MCU, THOC2, VPS37B, GNAS, KIF3A, PHLDB2, MYD88, UCHL3, AMOTL1, MAP3K1, PLA2G12A, KCNB1, OSBPL8, PIAS1, OLR1, PSMG1, GDF5, RPA1, STIM2, VCL, DDX19B, EVA1A, CMKLR1, BMPR1A, ZNF207, HORMAD1, EPHB1, EIF4EBP2, DTWD2, RAB5A, NPHP3, RAD21, EPHA6, VPS13C, HNRNPA1, MAP3K7, DLC1, DAND5, ANLN, IRAK3, IL13RA1, SNX18, PROK1, MAP7, MRPS21, TAB1, LMOD2, TMEM117, ATOH8, USP45, TRAF6, PHIP, KRAS, RUNX2, TRIM5, TMEM165, NUP93, TBC1D9, TMED7-TICAM2, TMED2, GNAQ, ATP2B2, RFFL, SNRPE, CAMK2G, TEK, CDO1, ANGPTL3, ACTR3, MYC, SLC8A1, OPTN, MDM4, ZNF675, TBC1D30, TADA2A, KCNMB2, NAMPT, USP6, TNFSF4, RIPK1, ZCRB1, KLF11, P2RY1, TRIM27, KAT2B, TNPO1, CYP1B1, RAB27B, SLC26A9, LMAN1, PTPN14, SACM1L, APPL1, SOSTDC1, PROX1, EOMES, EIF4E, ATP6V1C1, SOX11, BDKRB2, ERCC6, DISC1, EPHB4, HIPK1, AVPR1A, F2R, ZNF281, EPHX2, PRKCI, ATP2B4, PCDHB4, IWS1, ERMN, POLK, RPS6KA5, MEF2A, NUP37

Column: 9426204.f12.xlsx-A_Biological_Process-Unnamed_21
Caption: Supplementary Table 3: sequences of primers used for RT-qPCR  Click here for additional data file
Genes (282): ASB5, ATP2B2, CNKSR3, ANKRD49, LIG4, ZNF830, PSMD10, WNK3, IER5, INSR, DNAJC10, TAB1, XPR1, TICAM2, SENP1, SRGAP3, ATG5, GTF2H5, PAFAH1B2, PPBP, MAPK1, CD2AP, WBP11, STRN, LRRC8C, NEDD1, CSNK1G3, KCNB1, SLC38A9, EPHB1, SRSF3, ACVR1, VTA1, MYC, TAF15, BNIP2, SHROOM4, UHMK1, FPR2, LARP4, TGFBR2, NUP93, LTF, AGTR2, LRRTM4, PRP4K, BRPF1, FGF10, TIRAP, LURAP1, SNX6, BNIP3, METAP1, SFRP2, FNIP2, CPEB2, PRKCI, CHSY3, PPARGC1A, EPHB4, TNPO3, TRAF1, BDKRB2, BMP5, SLC9B2, HLA-DQB1, EEF1A1, AP2B1, HAVCR2, RNF144A, ZNF106, TPR, MAP3K5, SRGAP2, ZNF281, MSH3, CAMK2G, CALM1, FBXW2, PPP1R12A, HNRNPA1, IFNG, MEX3B, RAE1, SNRPD3, GNAS, UBE2N, BCL2L11, SYNJ2, MAPK14, FOXP1, LRRC66, TMEM165, APC, ALG10B, EPHA6, BTN2A2, ARID5B, PRLR, POLR2F, RAB6A, ZCRB1, GPR75, TAB3, PAFAH1B1, ZFP36, TRIM32, PRKD1, DUSP3, DISC1, SCN3A, PLA2G2D, TRIM22, MAP3K7, ANG, BBS10, POLK, ATE1, APBB2, ARSK, NCBP2, SOCS4, BCL6B, NAMPT, CD36, GABRA2, FAS, DROSHA, DACT1, UBE2H, SLC25A4, RYK, ANKRD6, CDH19, ACVR2A, OAZ1, RBM22, TSC1, THOC2, PTPN2, MTDH, EPPIN, ITGAV, AKTIP, SLITRK6, CACNG8, MKKS, YWHAG, PTPN13, AKR1C2, RUNX1T1, VCL, UNC13B, ANGPT1, LGR5, F2R, MCM4, TP63, ZC3H14, TAOK1, CEP43, KRIT1, CHERP, STX7, TRIM27, CLASP2, RNF111, CCR7, GPBP1, ERBB3, ATP9B, PRSS16, CNOT7, DDX19B, SOX6, ATP13A3, NSF, CD9, PLRG1, SLIT3, RPL28, PROK1, TAOK3, POLR2D, ARHGEF12, IMPACT, NPHP3, TRPC1, ANK3, TP53BP2, ANGPTL3, RBL1, TP53TG5, ASCC3, PCDHB3, AGGF1, PHACTR2, RAB5A, CNTN4, RUNX1, SCN1A, SOX11, ROS1, BMP4, LPIN1, NCOA1, SGK3, CAV2, TMED3, MED13, PEX19, INPP5E, PSMD1, TNIK, NUP37, HSPA5, KCNJ2, PLSCR1, CPE, GRID2, RDX, COLGALT1, VPS37B, MED4, TBC1D9, DPYSL3, PFN2, ATRX, TRPS1, POU3F3, RIT1, IPMK, FRZB, RBBP4, MYOG, RPL35A, SEPHS1, IL23A, NEK1, PPP1CC, NEK7, ARHGEF37, SPRY3, B2M, TRPM3, TTC21B, NAIP, FBXO11, SNX2, SRSF5, CRIPTO, ROR2, SDK2, NUP43, RIPK1, ST3GAL6, RAPGEF2, ARSB, EXPH5, ACVR1C, SURF6, DNAJC13, SDIM1, ZNF304, BNIP3L, RALGPS1, CRHBP, CDK6, GOLGA8J, UBQLN1, CCL20, ENPP1, AKT3, GSTO2, APLNR, USP48, BTRC, CLNK, PRDX3, PHLDB2, TOPBP1, EPHB3

Column: 9426204.f12.xlsx-A_Biological_Process-Unnamed_22
Caption: Supplementary Table 3: sequences of primers used for RT-qPCR  Click here for additional data file
Genes (259): CCBE1, KPNB1, BTRC, DNAJC10, TNFRSF14, CXCL13, SNX6, CHERP, MAP3K7, CDK6, DDX31, YWHAZ, ADAM17, RCC2, DTWD2, MAP7, RC3H2, DUSP28, TRIM27, GRIN3A, TRIM22, SORL1, BMP4, ZNF281, TNIK, SCN1A, RPS24, EPHB3, ARID5B, TICAM2, ROS1, MCM6, HMGCS2, VCL, BCL2, MUSK, SNRK, KCNN3, F2, MAP2K6, PCDHA13, PLA2R1, TMEM50A, HOXA5, DACT1, LIG4, PAX1, CDC42BPB, BCAS2, TAF15, CDH18, LRRC8D, INHBA, FKTN, TP53TG5, CCR4, TGFBR2, TMED2, NSUN3, TP63, HCFC2, TBC1D2B, NF1, RPP14, TYW5, MAP3K5, TRDN, CD44, POC1B, FRS2, DDX17, KLF11, SP1, MADCAM1, MYC, CHMP2B, CD36, B2M, CNEP1R1, ANK3, SRSF5, SHANK2, TAOK3, SLC5A7, NCBP2, ATP6V1C2, POLR2F, UBE2R2, POLK, FER, RIPK1, ZNF160, PFN2, DCP2, QRSL1, USP49, WDHD1, PPM1A, MAP3K9, KCNJ3, TAF1B, ZCRB1, SMCR8, ZC3H11A, ARHGAP12, STK24, F2R, SNX25, GPC4, TRIM32, LLGL1, CAMK1D, UBD, ANGPTL3, DCC, HMGA2, DKK3, POU3F3, TBC1D9, CPEB3, SFRP2, TLR8, MET, TNRC6A, ZFP37, PLXNA3, MAGOHB, SOS1, RGCC, NDP, ESR1, MDM4, PRKCI, PIK3C3, ANG, PRKACB, LIG3, TAF3, SLC17A2, RUNX1, CPEB4, SOX11, TXNL4A, PTPN13, HCN1, GNG2, CALM1, RAPGEF2, PDE12, IFNG, RUNX2, SCLT1, RAB5A, CNKSR3, ZNF207, PPARGC1A, GDF11, BNIP3, RC3H1, PHLDB2, RREB1, RAB4A, ANKRD26, TRPM7, NUP93, DUSP3, OTUD3, CCR7, DNA2, INSR, ACVR1, DYNLL2, TSC1, RNF111, RNF44, STAM, GTF2F2, SMARCAD1, BDNF, SPRTN, TEK, ATP2B4, CENPF, WNT16, ATOH8, PPIA, NPTX1, RAE1, STX7, MECP2, EPHB1, TRAF6, EIF4E, PROX1, NUDT21, MPPE1, NME1, ACKR3, EPHB4, SLIT3, LGR4, ZFP36, PPP1R12B, CPNE3, SART3, PAFAH1B1, TRA2B, PRKD1, ATP2B1, UNC13B, ACTR3, SRGAP2, EOMES, MICAL2, SEC24A, SNRPE, SEPHS1, TNR, FGF10, GLIPR2, TAPBP, ENTPD5, ACER3, FBXW2, PHIP, LRRC66, IL1RAPL1, TBC1D30, SPRY1, MYO18A, PAPOLB, HLA-A, CCL20, ARHGEF12, AGTR2, UNC13C, HNRNPA1, YWHAG, HECW1, KLHL15, SLC9A4, TBK1, RUFY2, PAFAH1B2, TIRAP, VCAM1, F5, ANKRD6, MRPS21, IRAK4, PDZD8, INTS7, CD160, MAPK14, PLRG1, VTI1B, RANBP3, MGLL, MBL2

Column: 9426204.f12.xlsx-A_Biological_Process-Unnamed_23
Caption: Supplementary Table 3: sequences of primers used for RT-qPCR  Click here for additional data file
Genes (247): APC, FARSB, RPA1, WASF2, CHEK1, MAP3K2, WNT16, EIF4E, MAPK10, SNRPD3, RBM20, LIG3, B4GALT6, VDAC2, SERINC1, SLC13A1, F2R, EDN1, UBQLN1, LGR4, F2, VPS37B, GAB1, SSTR2, EPHA6, RBM22, SFPQ, PRMT2, PRKACB, POLR1F, ZC3H11A, ANO6, SULF2, CAV2, KCTD6, PEX3, CLASP2, SHPRH, PPARGC1A, BIRC2, TRDN, NMUR2, SNX6, ALDH1A2, CPEB2, ACVR1, EPHB4, CD36, JUNB, BMP5, RNF24, SEMA4C, SF3B1, TRIM17, ATP6V1C1, RAB6A, SLC7A6, BNIP3L, NRIP1, CDH11, SP1, POU3F3, MMS22L, BMP4, MGLL, TENT4B, HYCC1, POLK, KCNJ2, PCYT1B, WBP11, SAMD4A, RGCC, DDX17, PDGFC, MSR1, ELP2, RNF152, PCDHA12, XPO4, KRIT1, NHLRC2, HIF1AN, SNTB1, TRIM59, MKKS, RAB33B, ADAM12, NCBP2, ABCA5, TMX3, CNOT7, TAOK1, MLF1, KAT2B, SOX11, GOLGA8N, NFIB, PAG1, DUSP3, YWHAG, SOS1, CAPN2, FOXP1, PTPRZ1, PABPC1, PDK1, GNG2, EYA1, EPHB3, AGR2, GABRA1, PROK1, EPHB1, RYK, PDE12, CRIPTO, SPOPL, YME1L1, KPNB1, TEAD1, RREB1, TRIM22, ZNF675, SCAI, HLA-A, ASPN, UBE2V2, SARNP, UNC13B, ASB5, EID1, BARD1, TAF4B, FRS2, RIPK1, OPTN, MICU3, P2RX7, SOX6, FBXW2, LARP4, VPS13C, RPL28, CXCL5, MYC, PTPN14, CDH19, MED6, KAT6A, GALNT1, MAPK1, TEK, MAP2K6, PEX2, RNF128, BTRC, AP3B1, CYP1B1, TAOK3, IFNG, WDR35, TGFB2, ROS1, ITGA6, EXOC8, RAB38, RAPGEF2, USP6, RPL3L, LIG4, ADAM17, BMP2K, ELOVL2, FGF10, TP53TG5, ATP6V1C2, NAIP, TNIK, DACT1, MPPE1, TRIM27, TLR6, ATP2B2, ATG3, MEF2A, STX2, THAP5, EMP1, TBC1D2B, RDX, TP63, FNIP2, SGK3, PIK3C3, TMED2, SCN1A, SLU7, INTS6, CAMK1D, PRND, CENPF, CACYBP, MET, APPL1, RHOH, THOC2, SDK2, DPYSL3, CBR4, NUP93, TRAF6, PKHD1, PLAUR, CDK6, RNF144A, HNRNPA0, INPP4A, FGF13, LRRC8B, PSMC4, TUBB, SGK2, CD33, TIRAP, SRPK1, TSC1, CPEB4, CXADR, LURAP1, NR4A1, RC3H1, MTAP, NF1, SYVN1, TPPP, MYD88, TICAM2, RNF111, ABI2, MAP3K7, ENPP1, RNF38, ESR1, LRRTM4, CNTN1, RAE1

Column: 9426204.f12.xlsx-A_Biological_Process-Unnamed_24
Caption: Supplementary Table 3: sequences of primers used for RT-qPCR  Click here for additional data file
Genes (237): RALGAPA2, SPTBN2, FOXP1, SRSF5, F5, PSMD10, KERA, TIRAP, IFT80, RAB5A, TP63, ATP6V1C2, FNIP2, ARHGEF5, RAPGEF2, TMBIM4, SFPQ, GDF11, WNT16, TPR, ALPK3, GAD1, STXBP5L, ANP32E, TRIM32, USP44, MYD88, RPP14, MAP3K7, MAPK14, LRRC4C, DCLK1, GABRA2, BTRC, BCL6B, ROR1, TEK, EPHA6, PCDHA11, CLASP2, PRKD1, PPP4R2, ANO6, SMARCC1, MT1A, RAB10, POU3F3, TUBB, MUSK, FRK, USP45, SOSTDC1, RAB30, APLNR, GPC6, TMCO1, IL1RAPL1, MAPK1, RAD9B, TMEM50B, CYP1B1, GDF5, TAF3, WARS2, MYC, DICER1, UBE2A, DACT1, COBLL1, PHACTR4, PPARGC1A, ROR2, SGK3, DNM3, PROX1, OPTN, TNRC6A, SHROOM4, AGR2, RAB6A, HLA-DQB1, IVNS1ABP, CTH, RPS24, MAP2K6, AGGF1, SLU7, POLR2D, B2M, NRIP1, RPA1, CD46, INSR, LTF, N4BP1, NR4A1, SMARCAD1, FER, PI4K2A, COL4A1, DKK3, PKHD1, JUNB, ATG5, UBE2R2, RDX, ZNF322, STX7, ADAM12, PRMT6, DNAJB9, CPEB2, IFNG, SMU1, CCSAP, MEF2A, SIRT5, UBR3, NUP37, PAX6, TP53BP2, ANK3, ITGA6, TRPM6, RHOH, TMED2, GOLGA8N, TRPC3, TEAD2, PIK3CG, CXCL10, CD44, ATP6V1C1, VCL, PROK1, RGL1, TGFB2, POLK, TRIM35, ELOVL6, SOX11, ISL2, ATG3, HECW1, CNOT7, INPP4A, LIG4, NHLRC3, RIPK1, SRSF2, TRIM22, CSNK1G1, ZFP37, GTF2F2, EID2, TBL1XR1, ACVR1, SRSF10, POLR1B, MAP3K5, FOXL1, OSBPL8, AAK1, H2BC9, GLP2R, MAPK13, PLAAT3, CMKLR1, FGG, ELP4, F2R, SH3GLB1, IFNAR1, NEK10, CSNK1G3, STK24, CD109, TARBP2, RAB33B, CALM1, IER5, FGF13, CD177, MAP3K2, FMNL3, PRKCI, TLR3, PCYT1A, CADM1, EYA4, AP3B1, FGF10, SLIT3, LURAP1, RAB3GAP2, SLC30A6, EIF4E, PGK1, NFIA, MBD5, TNFSF4, CNTN1, CLPX, TRIM27, BIRC3, SP1, RGCC, TGFBR2, AKR1C2, ROS1, EPHB4, CCR4, PLSCR1, TENT2, APC, PA2G4, KCNJ3, ACAP2, THAP1, P2RY1, ADAM17, PDE12, AGO1, BIRC2, ZCRB1, HIPK1, AGTR2, HCN1, USP8, ZBTB33, EIF2AK2, APAF1, MRPS21, GLRX2, TMED7-TICAM2, RUNX2, TLR6

Column: 9426204.f12.xlsx-A_Biological_Process-Unnamed_25
Caption: Supplementary Table 3: sequences of primers used for RT-qPCR  Click here for additional data file
Genes (208): FAS, CNKSR3, ZNF91, CD93, GOLGA6D, GTF2F2, TMCO1, SENP1, USP6, NAIP, AIMP1, ZNF35, MAP3K7, HAUS3, RAP2B, SP3, IL23A, COL4A3, PFN2, TSC1, PTRH2, OCIAD1, PTPN2, FGF10, KLHL11, SGK2, RAB3IP, ATP9B, TRPC4, YWHAG, UBE2G2, PHOX2B, BMP4, NCBP2, ANKRD49, TNRC6B, USP45, SMAGP, CD177, PIAS1, INHBA, SSU72, RIPK1, ADAM19, EDN1, HOXA5, CAPN2, CXCL10, PSMC4, BIRC2, EID1, PHIP, TAF1A, STIM2, MAP3K5, CNEP1R1, TGFB2, TNIK, RAPGEF2, HCFC2, UNC13C, DDX17, ADAM17, ARHGAP23, EPHB4, SFPQ, MAPK14, SOS1, POU3F3, ATG5, LIG3, PI4K2A, ARHGEF5, CD33, THOC2, ROR2, DACT1, DLC1, RAB10, PTGER4, DOP1A, ANG, CACNB2, HNRNPA0, ANK3, TAF15, BIRC5, TENT4A, PLA2G4D, NUP35, VCL, VPS13C, NF1, VSTM5, ANLN, HAUS2, TP63, NEK7, ACVR1, IFNG, CD9, CHERP, HAVCR2, ATF3, UBE2E2, NRCAM, DKK3, TSN, OPTN, INSR, SOX5, BMP5, SRSF10, SNRNP27, P2RX7, ITGB8, CNTN1, SDIM1, AADAC, EEF1A1, PEX13, GNAQ, RUNX2, SARNP, TRAF6, MYOG, HIPK3, NUP37, TGFBR2, DDHD1, PRKD1, PRKCI, FRS2, FZD5, MAF, CTDSP2, INPP4B, CDH11, RPL28, MET, SLC30A8, KAT6A, SSTR2, ARHGEF6, KCMF1, VEZF1, EPHA6, ULK1, PROK1, RRAGD, WBP11, ITGA6, GCNT2, PARVA, KRAS, GABRA4, RPL37A, ANGPTL3, WIPI2, BCL2, TRPM3, CRHBP, TICAM2, SCAMP1, UBE2V2, DNA2, EPHB1, TAB1, TBC1D9, LRRC4C, ACAP2, SNX6, WDR77, ZIC1, GRSF1, WDHD1, ZNF284, MUSK, RBM22, PLSCR1, DPYSL3, SCN1A, TLR3, USP44, SEMA3C, EPHB3, IAPP, SOD2, PPARGC1A, TFAM, PLAAT3, TEK, APLNR, BBS7, ATP6V1C2, PEAK1, BIRC3, KCTD7, TRIM22, MED4, ZDHHC13, F2R, HECW1, SEMA6A, SPTSSA, ALPK3, MAPK10, SLU7

Column: 9426204.f12.xlsx-A_Biological_Process-Unnamed_26
Caption: Supplementary Table 3: sequences of primers used for RT-qPCR  Click here for additional data file
Genes (195): KAT6A, TBC1D9, SLC30A9, BDNF, NOX1, KLHL18, CACNB2, ANGPTL3, EPHA6, PRKD1, DACT1, H2BC9, WSB1, TMED5, TNFSF8, SMARCAD1, MIA2, NHLRC2, SLC24A2, ESR1, RAB10, DICER1, TNIK, KPNB1, FOLH1, TBCK, NUP37, DCLK1, KANK2, CD177, CCR7, ULK2, KCTD11, ZNF283, MAP2K6, MLF1, GNAQ, TSLP, ARSB, GABRA2, SGK3, CAMK1D, CNTN1, RAPGEF2, LIG4, CLASP2, HMGA2, DUSP3, ANKRD17, FBXO11, SLU7, ANXA11, MAP3K5, SFRP2, ETF1, EPHB1, PDGFB, TBK1, SEMA6A, ROR2, TRIM44, DNM3, GABRA3, TRDN, SOCS4, FGF13, SACM1L, ESRRG, ATP6V1C2, SHC3, ABI2, ZNF322, ASH1L, RAB38, CALM3, INHBA, F2R, ACTR8, PHOX2B, TLR3, SRSF2, SRRM4, TICAM2, SORL1, FAS, INSR, PPM1A, PAWR, CEP43, ACVR1, SNX18, CPEB4, RUNX2, POLK, ANO6, AKTIP, CADM2, EID2, EPHB3, PDK3, GAB1, SMARCA2, DNAJC3, IL1RAPL1, TRAF6, VCL, SSTR2, CRIPTO, SRSF3, RNF111, SEMA4F, SFPQ, BTRC, PCDHA10, EDN1, NEDD4L, KCNN3, THAP1, ADAM17, GTF2H5, TENT4A, SYVN1, MTSS1, ATP13A3, TRPC3, IRAK4, CNEP1R1, CHMP2B, REL, ARRDC3, MCU, ROR1, CPEB3, PPIA, ZC3H11A, AGTR2, PPARGC1A, POU3F3, LARP4, SMARCC1, VTI1B, TLR6, TRPC1, AGGF1, BMP4, DCP2, POLR2F, MUSK, DDX19B, TAOK1, CYP1B1, FGG, ZNF431, MAP3K1, TBC1D5, SOX11, RPS24, RPL37A, YWHAG, SLC39A6, MEIS1, TP63, TSPAN14, DUSP28, VCAN, TEK, TGFBR2, GTF2F2, SIK1, RAB33B, FER, CBR4, HECW1, SRSF10, EEF1A1, ZNF564, NF1, F2, UBE2N, INPP4B, MYD88, MEF2A, GABRA1, SCLT1, CNIH1, TBC1D2B, ABCG2, IRF4, IFNG, NDUFAB1, SSX2IP, EXOC8, BIRC3, TOX3, SPOPL

Column: 9426204.f12.xlsx-A_Biological_Process-Unnamed_27
Caption: Supplementary Table 3: sequences of primers used for RT-qPCR  Click here for additional data file
Genes (177): CLASP2, SFRP2, PIKFYVE, CCNO, AP3B1, CD36, SP140L, BNIP3, SEMA3C, SLC24A2, PTPN2, PTGER4, ZNF281, CNTN4, LTB, AGGF1, TSC1, UCHL3, PPARGC1A, CALM1, AKTIP, NOVA1, ALDH5A1, MDM4, POLR1B, NF1, MME, SLC13A1, PAH, HCN4, EVC, UBE2A, BMP4, DDHD1, CEP43, ANAPC1, MUSK, RUNX1, SARNP, LRCH1, PTPN13, FOLH1, FOXP1, OPTN, PHIP, ANG, CYBB, ACVR1, DNA2, ZNF830, APAF1, SOCS4, PABPC1, XAF1, PTPN5, VTI1B, PAQR3, TIRAP, ULK1, EPHA6, EID1, ZNF304, MSH3, F2R, ZNF675, FGF12, TAB3, COL4A1, NOX1, NR1D2, HAUS2, CAMK4, PHLPP1, APC, ZDHHC14, IAPP, CRIPTO, ATP13A3, PHLDB2, ZNF284, VCAN, ESR1, ADAM17, GTF2F2, CREB1, PUM2, DCLK1, BIRC2, UHMK1, CPSF6, TBC1D5, MEF2A, NME1, ANGPT1, EDN1, CDKL2, KAT6B, SCUBE1, AGTR2, APPL1, PGR, PLAUR, RPL37A, BARD1, EBF4, ZNF91, THAP1, RAB1A, PRKD1, TAOK1, GRID2, NUP37, UBE2V2, SNRPE, PAX5, HNRNPA0, ACTN1, KCTD6, TRPC3, TRPC4, KCMF1, PDGFB, CD2AP, EYA1, MAPK1, SIK1, BMPR1A, UNC5D, NAIP, SOD2, TNFSF4, TAF4B, CXCL10, RHOH, TBC1D1, CIMAP3, NUP205, IMPACT, BDNF, SFPQ, FGF10, BCL2, TP63, RUNX2, CNTN1, RYK, SRSF5, STIM2, DDX17, HECA, ZNF160, MINPP1, SRSF2, KCNJ2, DLG2, GRIN3A, NUP35, EPHB3, TRIM27, FER, MED20, DNAJC9, ATG5, NFAM1, HAUS3, MRPS21, FBXO45, SEMA3E, ANO6, DYNLL2, MET, RBM22, NPY1R, SRSF3, TET1, TLR6, UBE2N

Column: 9426204.f12.xlsx-A_Biological_Process-Unnamed_28
Caption: Supplementary Table 3: sequences of primers used for RT-qPCR  Click here for additional data file
Genes (170): UBR1, MDM4, ATP2B4, FANCM, FAS, TUBGCP4, RAB30, IFNAR1, ESR1, TIRAP, IRF4, SORL1, CUL4A, GRID1, NABP1, YME1L1, CSNK1G3, DNAJC13, PPM1A, CD226, WDR75, MCM4, NCBP2, TNIK, BCL2, GLP2R, SSH2, NUP62CL, TBL1XR1, DUSP3, NAIP, SIK1, RASA4, GAN, SOS1, TRAF6, PRLR, AGTR2, COL4A1, TRIM37, KAT2B, ESCO1, CRIPTO, RAB10, STEAP2, OPTN, CAV2, TRPC1, ARID5B, CD93, RASAL2, NUP93, DCUN1D5, ANAPC1, BIRC3, ADAM17, CNTN4, RPL28, RGL1, INSR, SNRNP27, IAPP, IFT80, F5, KAT6A, PLCB4, BIRC2, RYK, PTPN5, PROK1, HIF1A, SMARCC1, TEK, DNA2, ATP1B4, PABPC1, RAB33B, DCC, TGFBR2, KLHL18, MED4, FCRL3, NOX5, TP63, ZDHHC15, EOMES, CDH11, ACVR1, TBC1D2B, TRIM59, CD46, ZDHHC13, COL4A3, SNX18, BMPR1A, SYNJ2, RUNX1, PDGFB, STIM2, FBN1, PIAS2, TEAD1, UBE2R2, LRPPRC, MED6, ETF1, SOX11, EIF3F, UCHL5, CD180, UNC13B, SNRPE, CD44, ZC3H11A, NOTCH2, PLAUR, JUNB, RAB37, FGF10, MYD88, TRIM32, BDKRB2, GABRA1, EPHB1, PRKD1, ZNF283, NR4A2, ACER3, TFAM, ROR2, CDK6, PSMD10, SFRP2, EPPIN, PIK3C3, TICAM2, PI4K2A, SLC20A2, FRS2, SSH1, EIF2AK2, EPHA6, SMAD2, P2RX7, RAPGEF2, TBC1D23, TAF4B, WDR35, SMCR8, SPTBN2, UBA2, SHC3, PAFAH1B1, TNFSF4, NR4A1, CALM1, PCDHB15, RBL1, F2, SRSF2, AMIGO2, NF1, RAB3GAP2, WNK3, DKK3, SLC38A9, SERPINB9, F2R, PRKCI, PTGS2

Column: 9426204.f12.xlsx-A_Biological_Process-Unnamed_29
Caption: Supplementary Table 3: sequences of primers used for RT-qPCR  Click here for additional data file
Genes (168): GTF2F2, SLC30A5, ATP13A3, SRSF5, ATP10D, RPL28, MUSK, CLDN12, TEK, NAIP, OPTN, CEP43, MEX3B, ZNF281, RYK, TYSND1, ESR1, IL13RA1, SORL1, GHSR, DNA2, VCL, TFAM, CMKLR2, MMGT1, PROX1, FBXO11, APC, ARHGAP23, ZNF283, DCUN1D3, AAK1, MAPK10, PPM1A, EPHA6, ZNF674, RAB37, MAGI3, PTPN2, DLC1, SLU7, MCM6, IL23A, HUNK, PRKD1, DCX, F2R, THAP1, RAPGEF2, NSF, EGFR, CRY1, STX2, TRAF6, NR4A2, KIAA1958, NEXN, BIRC2, CNKSR3, TLR3, AGGF1, GRHL2, TEAD2, ANGPTL3, NMUR2, UBA6, NHLRC3, KAT2B, NF1, HSP90B1, POU3F3, EIF2AK2, PPIG, WDR75, GOLGA8A, FRS2, OMA1, ENTPD5, CPEB3, YWHAZ, TBC1D23, THAP9, TAF3, ZNF831, SFRP2, ALPK3, SLMAP, LINGO2, ROS1, SENP1, PSMD10, PCDH10, DDX19B, RPS24, SOS1, RAB5A, TBC1D5, BIRC3, PTPN5, SFMBT1, COL4A3, CALM3, SARNP, LLGL1, EHD4, PAQR3, HIF1A, CD46, TNFRSF14, NUP93, MCU, FAS, MYOG, IFNAR1, MEF2A, KAT6B, ROR1, NEDD1, PFN2, PIAS1, MAPK13, PTPN13, ABTB2, SPCS2, ATP2B2, PSMC4, BRWD1, RNF128, PRKCI, FER, ABCB1, ROR2, BMPR1A, PTPN14, HOXA5, P2RX7, BIRC5, MME, SRSF3, KLHL18, GNAS, GAD1, SCAF11, CENPF, IFNG, MMP19, RAB38, EID1, INHBA, IMPACT, GAB1, TMEM33, ASCC1, IRAK4, PARVA, RHOBTB3, CNIH1, SULF2, EEF1A1, RUNX2, MTSS1, ADAM12, SHANK2, RAB39B, NOTCH2, CDK6, STPG1, HAP1

Column: 9426204.f12.xlsx-A_Biological_Process-Unnamed_30
Caption: Supplementary Table 3: sequences of primers used for RT-qPCR  Click here for additional data file
Genes (155): CPEB4, RAB3GAP2, INSR, KAT6B, MET, KIAA1958, PTRH2, DCP2, OR5T1, COL8A2, RUNX1, ZNF831, SLC12A1, PPM1A, CAMK2G, ZFP36L2, TET1, TFDP1, PLAUR, F2, CCR7, APLNR, NUP37, KHDRBS1, TBCK, COL5A2, CDH11, MYD88, SGK2, CRP, BNIP3, IFNAR1, RAB37, HAP1, SEC24A, TUBB2B, KLHL15, UBA6, MUSK, STK24, ANKRD17, ROR1, KLHL8, SMCR8, GTF2F2, PRDX2, APC, SSH1, AGTR2, LPIN1, SNRPE, ESR1, PDE12, SEMA6A, ZNF675, RPS24, FGF10, PI4K2A, LRP1B, ARHGEF5, LTF, MAPK14, POLR3K, SFRP2, FBXW2, MIA2, UNC5C, SLC1A1, SLC35D3, MCU, GABRA4, PRP4K, MLF1, CD2AP, BAMBI, BET1, BIRC3, PHIP, PSMD10, ISL2, CALM1, RNF128, CD200, TBC1D1, TARDBP, WDR75, APAF1, PPIA, INPP4A, TSC1, CAMK4, TNIK, KRAS, DNA2, CNOT7, EIF2AK2, GAD2, PCDH19, DDX19B, UBE2N, LRRC66, SRSF2, CD93, BCL2, KAT2B, WNK3, MAOA, DHX33, DDX17, IL33, USP45, ASF1A, KAT6A, TLR6, ZNF281, NDUFS1, SEMA3E, PTPN2, ULK2, POU3F3, TICAM2, DYNLL2, TAF15, EID2, RAPGEF2, PPM1F, IRAK3, FCRL3, KCTD11, HNRNPK, CUL4A, SOD2, ZNF160, EPHB4, KLF11, PRKD1, PLD1, TBC1D5, ATP2B1, RAD9B, TBC1D23, RUFY2, TGFB2, NAIF1, RAB38, MME, CD44, UBE2V2, PRLR, SLU7, WEE1, WBP11, SOX11, TRAF6, ASB4

Column: 9426204.f12.xlsx-A_Biological_Process-Unnamed_31
Caption: Supplementary Table 3: sequences of primers used for RT-qPCR  Click here for additional data file
Genes (148): PAX1, BIRC3, PRP4K, PDGFC, DLC1, FBN1, YAP1, NRAS, BIRC2, EBAG9, ZNF154, ZNF91, ZNF160, CHMP2B, OPTN, ZC3H11A, MPPE1, SIK1, FOXP1, KAT2B, YME1L1, AKTIP, MTPN, CAMKK2, ARID5B, HECW1, UBA6, RBM22, SNRNP27, PRKD1, FARSB, ESRRG, PCDH18, TBL1XR1, ZNF398, EEF1A1, ROR1, ATF3, SET, HAP1, F5, IFNG, SFRP2, ALOX15, TICAM2, ZNF317, AKR1C2, BDNF, CALM3, TTC3, HNRNPA0, GRIN2B, ATP10D, SNAI1, EPHB3, PIK3C3, PGR, HECTD4, STAMBP, RPA1, FRS2, ALG10B, NHLRC3, PPM1A, RC3H1, TMEM106B, DCUN1D3, IRAK3, BRWD3, NEDD4L, TBC1D1, RNF128, SLC5A12, MOAP1, RAPGEF2, TAF3, LIG4, P2RX7, TGFB2, MED6, SMARCC1, TIRAP, GID4, RPL28, LPAR1, F2, GLRX2, INPP4B, MMP19, IL1RAPL1, ATP1B4, CDK6, MCM4, ANK3, BCL2, ZNF674, BMP4, SEMA4F, ASPN, GABRA3, OTUD3, TUBB, SOX11, RAB30, FGF10, POU3F3, KLHL15, SFT2D2, SHANK2, FGG, GDF5, CDO1, NMUR2, RAB38, DICER1, ULK1, FCRL3, AGO3, ALDH1A3, WDR35, TSC22D3, TBC1D5, MTSS1, DHX36, AGO1, CEP43, BCL2L11, WDFY2, RBL1, RPS24, EGFR, RAB1A, BMP2K, VSTM5, TRAF1, MIB1, CALM1, NF1, KSR2, PTPN2, TEK, SEMA6A, PAPPA2, TRAF6, PABPC1, SLC11A2, UBE2N, SLU7
